Source: Rummagene, which extracts columns of genes from supplementary tables. Genes are given as human symbols even where the study used another organism, and not in the table's order.

Genes (512): ARF5 MAT1A LZTS1 RPL39L UPK3A CENPM RBP2 APOH GAMT ITGAE ROMO1 IKBKE NME4 HAO2 RFXANK GCHFR PRADC1 FAH ROBO3 NEU4 NAA10 TMEM98 HOXC12 AGTRAP PAXX ATP5MF SUV39H1 SARDH RIBC2 GFAP TUBG1 PHPT1 ISG15 PSMC3 FAM89B ATRAID PMF1 MTLN AHCY FAM151A TTC38 MCRIP1 KRABD1 HSD17B8 NOSIP GRWD1 RASL10B SUSD3 RPS29 ABHD8 SERPINF1 UQCC2 RPL27 AURKAIP1 RPLP0 RPS17 PSMB3 PHF5A BIN1 HMX2 SNRNP25 CDC20 GCAT TFF2 VAMP5 RPS27 NDUFB11 CYC1 MCM5 PPP1CA CFHR1 NKX2-5 COXFA4 ZNF423 PHOSPHO1 AGPAT2 SPC24 MDK IMPA2 MCM7 POC1A TSPAN18 TMPRSS6 OAZ1 UQCC3 PYCR3 TPGS1 NICOL1 DUSP9 NME1 LAGE3 SMIM1 RPS3A RNASEH2C SCAND1 TMEM106C IL32 BCAS4 MAD2L2 SIVA1 EPHA1 RPS26 EFR3B KISS1R TMEM256 TEDC2 NDUFA2 TUBA1B TMT1B CKB TPPP2 ISX RPS5 LGALS1 PRELID1 S100A13 FUOM MRPS34 COMMD7 E2F1 MAZ JMJD4 SLC25A11 FAM229B CIB2 DAO IFI35 MMP11 ALKBH7 XRCC3 VWA1 EMID1 COPE ERI3 AP2S1 ASB9 ENHO MYL6 MXD3 C1orf53 LIMD2 GPHA2 LEFTY2 SCGN SLC2A4RG GADD45GIP1 PRSS56 PKIG FZD2 CST3 SLC22A7 DCXR PRR15L SMPD2 MYL9 POLD2 GRHL2 PDK2 NPW EIF6 CHI3L2 PKDCC NAXE TMEM121 RBP1 RAC3 ACOT7 DNPH1 EXOSC5 MYBPH BCL7C DENND2A DUSP26 THOP1 LSM5 RPS14 ITPKA MRPL54 MYBL2 MPDU1 SPSB4 SNAPIN PUSL1 TBCB LSM7 ANTKMT NUDT16L1 TMEM86B ELOB CDCA4 CHCHD5 ASTN2 PSMG3 TARBP2 VDR TFF3 CCDC167 SEMA6B LY6E METRN H2AX ANAPC11 NDUFS5 GALE IL34 CDC42EP5 ZNF511 CISD3 DGAT2 CD244 CACNG4 ATP5ME OLFML3 MRPS12 TBX10 CRYBB2 FIBP ORM2 RNASEH2A AKR7A2 MRPL23 TUBB4B GNB2 EDARADD POLD1 DYNC2I2 AURKB MSRB1 CSTA MAG FES IHH ZNRD2 USP18 SVOP DMAC1 FCRLA ABHD14A TADA3 BCL2L12 WDR18 RPA3 MRPL55 PGLYRP2 KRT8 PLEKHF1 DIO3 PAFAH1B3 MT1X SF3B5 REEP6 HSPB1 SCO2 SMO DPYSL5 CCNQ NODAL FAU MCM2 FANCG SSR4 PFN1 SNRPB MGMT PIN1 TMEM205 PAQR4 STMN3 POLE4 CHLSN SPINDOC ISOC2 HEPACAM2 KLHDC9 CRIP2 HSPBP1 RSPH14 CHMP6 SSNA1 CRB2 GPX4 RFC2 NAT8 SLC25A10 S100A9 LYL1 CYB561D2 COTL1 BLOC1S1 DPM3 HMBS GINS2 EGFL7 TRMT112 CTXN1 RPSA ETNK2 SNRPD2 RPS6KB2 OST4 PITX1 BOP1 DKK1 CAPG BAD NTHL1 ZNF488 NAA38 ZNF688 GUK1 RPL10 CFD HPR ARHGAP15 COX6A1 FBXW5 ADRM1 LRRC20 SLC37A4 PYCR1 RPS19BP1 RUVBL2 CLDN3 CAMK1 PRDX2 ECE2 BID TIMM8B CDH15 IGFBP4 MTFP1 KHK SLC13A2 ASF1B CA4 PSMB4 PRR5 PADI2 DTYMK TAGLN2 DCTPP1 B9D1 HPX GJB1 PPP1R14B MRPL24 PDX1 DGAT1 APOM POP7 DACT2 STAP2 LIMS2 CORO1A B4GALT2 FIS1 GALK1 FDXR SNRPG GRK6 SPINK4 RHOD POLR2I GET3 ACOT4 MRPL28 PHF19 BFSP1 TIMM10 PPP1R1A LSM2 TMEM9 NDUFA11 LTF CEBPA TUBB4A IGFLR1 HYAL2 HBE1 APOC1 COA3 DMC1 LRP3 LSM3 H2AC20 ID3 NDUFB7 TST TK1 SPINK1 SLC43A2 EEFSEC ECI1 SERPINF2 RAMP2 CD320 TUBB METTL26 ACY3 STOML1 NENF RPL9 FNDC5 FANCE NDUFB1 MDFI NYNRIN PIMREG LGALS2 SELENOO MRPS23 CDC45 APOA1 ORM1 GALNT16 SERPINA4 CSRP1 ZMAT5 MCRS1 DPEP1 PRB3 RPS15A SAMD11 PTPA NDRG2 HSD17B10 KIF22 C6orf52 DGCR6L RIPPLY1 PSKH1 CYP27C1 LEFTY1 HP SNX17 CDT1 KLHDC3 BIRC5 RPL35 HHIPL1 UQCRQ DYNLT2B CHST13 MRGPRF TP73 TMEM160 UGT3A1 MRPL11 RPL36 GLYCTK MZT2B H2AC4 LRRC45 ETHE1 PXMP2 MRPL12 RNASE1 SELENOM FCGR2B CYBA MZT2A TIGD3 SMARCB1 GPX1 CDK4 SH3BP1 SHF PTGES2 NUDT8 APOBEC3B SLC13A3 TAC3 MOV10L1 RPS2 POLA2 NT5DC2 EXOSC4 SPHK1 EPHB2 CTSE MIP AVP ITIH5 NCAPH2 NXT1 STARD10 UCN3 RPL18A LOXL1 CD2 LINGO1 PRDX4 ITLN1 SLC39A3 GPS1 PRR19 SAC3D1 MFAP2 HAMP CHCHD6 TIMM17B CXCL10 CTSH COX8A NDUFB2 NUBP2 DDC THAP7 H1-5 MRPL41 PEX10 RPL26
Column: 41467_2019_8349_MOESM8_ESM.xlsx-Genes_used_for_Pathway_Analysis-Unnamed_1; 41467_2019_8349_MOESM8_ESM.xlsx-Annotation-Supplementary_Dataset_6_Human_Pathways_shown_to_be_downregulated_during_parasite_infection_as_determined_by_Metascape
Caption: genes were upregulated (average > 2× change between pairs, p value < 0.01) and **6**  Supplementary Data 6

Genes (513): NDUFB11 GLYCTK SERPINF2 PSMB4 CHLSN RNASEH2C ROMO1 GPX1 NDUFA2 H2AC20 ABHD14A GPX4 FAM89B MTLN ATP5ME RIBC2 MSRB1 PDK2 ASB9 SLC13A2 ITIH5 AURKAIP1 PRSS56 TPPP2 RPL18A SLC25A10 THOP1 PTGES2 NYNRIN SH3BP1 PUSL1 MRPL28 SNRNP25 FANCE CHCHD5 SLC39A3 NKX2-5 ORM2 RPL27 ERI3 CACNG4 POC1A SSR4 SEMA6B STMN3 MCM5 FCGR2B AKR7A2 COMMD7 RPS2 ATP5MF RPS19BP1 TTC38 MCM2 TST GINS2 RPL39L CHCHD6 CYC1 AVP PRELID1 PITX1 PAXX GCAT ITGAE ISOC2 H2AC4 PKIG ITPKA ISG15 PPP1R14B COPE LSM5 IL32 HAO2 CHMP6 GPHA2 POLA2 DACT2 RPL10 IFI35 RIPPLY1 BCL7C NT5DC2 LIMD2 BCAS4 EXOSC4 CYBA MDK CST3 NEU4 RAMP2 SF3B5 TFF3 MRPL12 COX6A1 RPA3 NUBP2 ACY3 RPL35 SMO DPEP1 EGFL7 SPSB4 NAA10 CRIP2 NENF NPW DKK1 GRWD1 TUBA1B KLHDC3 SNAPIN MPDU1 RPS14 LAGE3 B4GALT2 APOM STAP2 KRT8 CA4 OLFML3 SELENOM PFN1 TIMM10 BLOC1S1 HHIPL1 FZD2 FUOM EPHB2 THAP7 DGAT1 IKBKE PSMB3 SCGN GCHFR VAMP5 DGAT2 TIMM17B SMPD2 PHOSPHO1 TIMM8B CRYBB2 LRP3 TAC3 MRPL41 ASTN2 SELENOO FAU GRK6 GJB1 NICOL1 PIMREG FIBP MRPS34 CLDN3 AHCY IGFBP4 DPM3 DAO RPS27 MIP AURKB TMEM106C RPS3A MCRS1 MAT1A OAZ1 SLC13A3 FANCG CDK4 LYL1 ETHE1 STARD10 H1-5 AP2S1 TK1 POLD1 SAC3D1 CEBPA SVOP GNB2 CCDC167 RPS17 TMT1B EDARADD ID3 HPR NME1 HMBS SLC22A7 HSD17B10 ARHGAP15 PSMC3 APOC1 SCAND1 ZNRD2 SUSD3 PEX10 ITLN1 COXFA4 TEDC2 LINGO1 EIF6 POLE4 MRPL54 TAGLN2 CIB2 HSPB1 STOML1 HPX PRB3 TIGD3 METRN PMF1 SLC2A4RG RPS5 POLD2 USP18 TP73 APOH LY6E PRR15L MAD2L2 WDR18 RHOD PAQR4 PDX1 RPS26 FAM229B GALNT16 HSPBP1 PYCR1 FNDC5 IL34 RPLP0 KLHDC9 APOA1 SMIM1 UQCRQ AGTRAP MCM7 CD320 RFC2 JMJD4 ACOT4 SLC37A4 MAZ PRDX4 ARF5 UGT3A1 ROBO3 LSM3 MXD3 ELOB ECE2 NDUFB1 ANAPC11 RASL10B CHI3L2 XRCC3 RPSA KIF22 RPS29 ENHO MFAP2 DTYMK FDXR TUBB4B MRGPRF NCAPH2 BIRC5 SPINK4 UCN3 DDC EPHA1 PSKH1 SPHK1 MGMT DCXR MTFP1 PYCR3 DENND2A RSPH14 TUBB LGALS2 TMEM256 LTF PKDCC HEPACAM2 DIO3 SERPINF1 DCTPP1 PRR5 NOSIP SLC25A11 LEFTY2 NDUFS5 VDR TFF2 RFXANK GALE DGCR6L LEFTY1 ZNF688 LSM7 DUSP9 MMP11 NAT8 TMEM160 IMPA2 MOV10L1 NDRG2 EEFSEC MRPS23 ETNK2 GUK1 UQCC3 OST4 UQCC2 EFR3B CFHR1 METTL26 BHLHE40 BOP1 BIN1 DNPH1 TUBB4A MT1X CSTA MYL6 TUBG1 FAH DMAC1 ZNF488 SLC43A2 EMID1 CDC20 FAM151A IHH GPS1 FIS1 LRRC20 NDUFB7 DPYSL5 ZMAT5 ACOT7 TSPAN18 TRMT112 HBE1 TARBP2 CKB CDT1 HYAL2 SMARCB1 SUV39H1 APOBEC3B HP ZNF511 MYL9 RNASEH2A COTL1 PPP1R1A PRR19 RNASE1 LZTS1 AGPAT2 CORO1A PRDX2 UPK3A PPP1CA ASF1B CTSH TMPRSS6 NODAL EXOSC5 NTHL1 CHST13 NAA38 FCRLA BAD TMEM9 HMX2 MYBPH TMEM98 COX8A ISX CDH15 KHK MDFI ADRM1 RBP1 SNRPG BCL2L12 BID ZNF423 HSD17B8 SPINK1 MRPL23 PSMG3 NAXE SAMD11 HOXC12 GADD45GIP1 PLEKHF1 CDCA4 CXCL10 SCO2 SPINDOC PAFAH1B3 SERPINA4 CISD3 TMEM86B PHF19 MRPL24 SNRPD2 TBX10 GET3 SIVA1 PTPA POP7 ALKBH7 SNX17 PRADC1 FES KRABD1 TBCB CSRP1 RPS6KB2 DMC1 E2F1 MRPS12 NUDT16L1 NXT1 CTSE VWA1 RAC3 CAPG HAMP TADA3 SSNA1 NDUFB2 COA3 MYBL2 CDC45 LRRC45 PGLYRP2 RPL36 C1orf53 GAMT RUVBL2 CYP27C1 DYNC2I2 S100A13 RPL26 KISS1R H2AX CENPM PHF5A CD244 NUDT8 ABHD8 MCRIP1 CYB561D2 PHPT1 ATRAID ORM1 MRPL11 POLR2I NME4 MRPL55 TPGS1 GFAP GRHL2 CRB2 ECI1 TMEM121 LOXL1 BFSP1 MZT2A PIN1 FBXW5 ANTKMT REEP6 B9D1 GALK1 SPC24 SNRPB DYNLT2B CD2 LIMS2 RPL9 CFD C6orf52 CAMK1 SHF TMEM205 S100A9 NDUFA11 CDC42EP5 IGFLR1 DUSP26 RBP2 MAG LSM2 PADI2 LGALS1 SARDH RPS15A CTXN1 MZT2B CCNQ PXMP2
Column: 41467_2019_8349_MOESM8_ESM.xlsx-Annotation-Unnamed_6
Caption: genes were upregulated (average > 2× change between pairs, p value < 0.01) and **6**  Supplementary Data 6

Genes (448): ZBTB21 ENPP5 BCLAF3 DDX47 PPFIA4 EYA4 LIMCH1 RBM24 B3GNT7 BCO2 CEP85L RICTOR DSEL PIK3C2A AHR RBM44 RSF1 LGSN MAP3K2 IFT80 FUT3 MMP16 UBN2 RND3 AKR1B10 ACSL3 GOLGB1 BBX TMF1 UNC13C TNFSF15 BIRC7 C5AR1 ASB4 PIK3CA ZNF404 JRKL LMLN TUSC3 CXCL12 SOS1 NBEAL1 CRYBG3 KLHL29 ZNF165 DUOX2 JAKMIP3 ZNF334 EFCAB13 ZBTB38 CPS1 ZSWIM6 LBHD1 B3GAT2 CCDC186 SUCO AREG DUSP4 CABYR ADAM9 SLC4A7 PAWR CCDC68 FBXO32 APC SLC25A30 TAOK1 NR1D2 SLC12A2 GABRE GJA1 ALKBH6 HSD17B13 ZNF654 CAMK4 C1orf54 CLIP4 SIK1 JMJD1C TRIM50 SLC38A2 FOS EID3 ZMYND15 FHIP1A BDKRB2 FOXD1 GULP1 PRKAA2 ZNF354B MGAT4C PER3 GDF15 GPR135 TTLL3 FGF17 CCDC110 NFAT5 SPAG1 BACH2 VPS13A CPEB4 ZNF114 RUFY2 SCARF1 RNF19A SYT1 RORA TMEM161B FMNL2 AKAP9 MTX3 ZNF470 DLG2 HECA NEDD9 SACS MXD1 DMXL2 HACD4 ANKRD50 STARD4 POTEF RFX6 ZFP37 CXCL2 HYCC2 LRRC66 AKAP12 ATRX CREBRF RASSF9 RHOJ NAPB TRIM52 NR4A3 EREG FAM171B NDUFV2 ZNF701 MUC13 ROCK2 DGKH MRTFB NR4A2 PTGS2 RIMKLB SULT1C2 ADGRG6 CSGALNACT2 AGO3 ANKRD36 TTC21A TNXB ZNG1F LEPR CDH26 COL21A1 FSIP2 ZNF23 ARFGEF3 CDKN2B NCR3LG1 SLC7A2 ARID4B ZNF570 KMO BAZ2B CA5B SLK DST XRN1 F2RL2 LRP2BP KIF5C IGFN1 ZBTB37 ERO1B ZNF852 SPIN3 PALM2AKAP2 KIF3A SAMD8 MYSM1 NR3C2 ANKRD12 ZFC3H1 VCPIP1 CFAP69 PLCXD3 SPOCK2 CEP97 ZNF860 IMPG2 IBTK NTS NKTR MGAM2 SLC22A8 ZNF841 MOSPD1 MOGAT1 BMPR1B BRD10 G6PC1 CHD9 HMGCS1 SLC25A36 ZNF331 STC2 RIT1 SOCS4 CEP290 ACKR4 SCUBE1 AFF4 MAGI2 MTMR11 CREB3L1 SLC25A27 CCDC136 KLF5 PHC3 SPAG9 OCLN BTBD8 SNCA ZC3H12C TBX15 SUMO4 ATP2A1 NPIPA5 MYH4 ZBTB32 CCDC39 MINDY2 KLHL24 LRRK2 POLI SLC1A2 SBK3 CABIN1 FAM217A SDS PLCL1 ERBB4 CAMSAP2 SLCO6A1 ZNF571 FAM24B RB1CC1 LSMEM1 CCDC62 SLC2A12 ZNF449 BNIP3L SPDYE2B RLF NECAB2 SORCS2 SMG1 ZNF793 TTBK2 CHD5 KCNIP4 ATP13A3 VPS13C ZNF292 KRTCAP3 IRS2 ARID4A RHOQ KLF4 MYOM1 ASAH1 INO80D RANBP3L FAT1 BLTP1 CPEB3 LIFR MCIDAS GOLGA8A RETREG1 PPARGC1A PP2D1 DOCK11 ATM CHD2 CYBRD1 MAP1B FAM131C BACE2 PIKFYVE GCC2 ZEB2 PTPRR ZNF808 KANSL1L KRT20 LIG4 NR4A1 ENO2 CEACAM1 MUC3A LDHB LNPEP WASHC4 TSC22D3 DSG1 TP53INP1 PFKFB2 TCP11L2 IMPG1 FNIP1 MBNL2 GAREM1 ZDBF2 PPM1K MOSPD2 PAEP SLC4A3 RAB27B MRC1 UBL3 HTR1D ZDHHC11B MOB1B BRWD1 ZC3H6 BDP1 JMJD7 HIVEP2 FOSL2 UGT1A4 KDM7A USP9Y ZNF25 PTAR1 ZBTB10 PSD3 ANGPT2 OLFM3 EPHA5 CCNL1 GEM CCDC78 REP15 PLEKHA1 PDP1 CACNB4 RASA1 IGFBP3 SLC26A4 SGMS2 ZNF610 RNF224 GCH1 BTBD19 FLACC1 IGFL4 EPB41L1 CNTNAP3B HSPB8 SLC22A15 PCDH19 ABCA5 CYP2E1 CD55 CXCL16 ELOVL7 SH2D5 DNAH7 PLOD2 PANK3 TC2N ZNF699 ATP10D FBXW10 FSBP CCDC38 ARHGAP5 PNISR BOD1L1 GOLGA4 GPRIN3 SC5D FGD4 MAP1A EYS ZNF546 OSCAR ELOVL4 PLA1A IGIP MCOLN3 GPR137B ZNF160 RBAK RAB11FIP2 CEP170 ANKDD1A TMEM144 TNNI2 CDKL3 JMY SLC26A5 BHLHE41 CAMK2A RASSF8 CATSPERG ANKRD18A NABP1 POLK GABRG1 CCDC81 SAMD5 SLC7A11 LPP ZNF224 RRAGC PDE5A DENND4A SPDYE2 ULBP1 COL10A1 OMG TAF1L TSC22D2 CAPRIN2 ERO1A KLF6 DDX3Y MEGF11 FOSB MTUS1 ANO5 ZNF540 ZNF37A CGA HAL RAPGEF5 ZNF529 SAXO4 RGPD3 CAVIN4 PGM2L1 IPMK
Column: 41467_2019_8349_MOESM9_ESM.xlsx-Genes_used_for_Pathway_Analysis-Unnamed_1; 41467_2019_8349_MOESM9_ESM.xlsx-Annotation-Supplementary_Dataset_7_Human_Pathways_shown_to_be_upregulated_during_parasite_infection_as_determined_by_Metascape
Caption: value < 0.01 and 618 were downregulated using similar criteria (Supplementary Data 6 and **7**)  Supplementary Data 7

Genes (447): PLCL1 MAGI2 MGAT4C RASA1 SLC1A2 ALKBH6 ZNF793 G6PC1 MAP1B EYS SAMD5 CHD2 IPMK HECA SPIN3 JMJD1C KCNIP4 IMPG2 ENPP5 IFT80 ASB4 DDX3Y RIMKLB ULBP1 NR3C2 LIMCH1 CEP170 ZNF334 CEP97 ATP2A1 PFKFB2 MGAM2 ZNF37A ZNF25 PTPRR TC2N LNPEP HMGCS1 MXD1 DLG2 ZNF860 SLC22A8 ARID4B LRP2BP AREG FHIP1A NR4A2 FBXO32 RANBP3L CCDC78 ZBTB10 ATP10D DUSP4 ZNF540 PRKAA2 NDUFV2 TAOK1 PLEKHA1 PAWR DDX47 ZBTB32 RSF1 SACS GAREM1 ZC3H6 FGF17 MTUS1 GDF15 DMXL2 SLC4A7 KDM7A ZDHHC11B MOB1B MCOLN3 TNNI2 GABRE NBEAL1 ZSWIM6 CAVIN4 ANKRD12 IGFN1 MYOM1 RORA FOS EPB41L1 MOGAT1 EYA4 PAEP TNXB KLHL29 IBTK HSD17B13 CREBRF SLC7A11 CCDC68 BACE2 UGT1A4 ASAH1 CCDC38 BCO2 RIT1 CACNB4 DENND4A CRYBG3 SH2D5 MYSM1 ZFP37 ANO5 BRWD1 RBM24 ZNF160 TTC21A TMF1 HSPB8 CABIN1 ADAM9 USP9Y NR4A1 SULT1C2 TSC22D3 ZNF610 ZNF841 ZNF354B NPIPA5 BTBD19 FSBP ZNF224 BAZ2B KLHL24 CABYR SLC38A2 SOS1 ERO1A SCUBE1 BBX SLC4A3 VCPIP1 SAXO4 HYCC2 NECAB2 FSIP2 PNISR GOLGA4 DSG1 ANKRD36 ATP13A3 ZNF699 HIVEP2 MAP3K2 RBM44 BNIP3L LIFR CDKL3 BMPR1B TCP11L2 XRN1 NEDD9 CAPRIN2 ARHGAP5 ZNF470 SLK ABCA5 AKAP12 CXCL16 CYBRD1 STARD4 LIG4 EPHA5 GOLGB1 ZEB2 TRIM50 ZC3H12C GPRIN3 ZNF292 MCIDAS RHOJ SLC25A27 MUC3A MYH4 RAPGEF5 AKAP9 ATRX FNIP1 TTBK2 BIRC7 BDP1 ZMYND15 FOXD1 ZNF114 CAMSAP2 CYP2E1 MBNL2 MAP1A LGSN CXCL2 C1orf54 RHOQ ZNF546 ZNF404 GOLGA8A KANSL1L DOCK11 DSEL KIF5C TMEM161B TAF1L CCDC39 RUFY2 B3GAT2 BOD1L1 PGM2L1 CXCL12 TNFSF15 SDS BHLHE41 SLC2A12 AFF4 GULP1 KIF3A CPS1 CNTNAP3B GCH1 SIK1 MOSPD1 CAMK2A ANKRD50 ZNF331 ZNF654 KRTCAP3 IGIP ANKRD18A PCDH19 CD55 SPOCK2 SUMO4 OMG FOSB EFCAB13 AKR1B10 FAM24B PHC3 KMO FAM171B LBHD1 CCDC110 SUCO KLF4 ZBTB21 RRAGC ZNF571 ZNF449 CEACAM1 WASHC4 LRRK2 NTS CGA GPR137B RASSF8 SPAG1 PTGS2 POLI SOCS4 MUC13 LEPR OSCAR ZNG1F PP2D1 INO80D SAMD8 PIK3CA UNC13C ANGPT2 GPR135 SLC26A4 ZFC3H1 SYT1 C5AR1 ENO2 KRT20 BLTP1 CAMK4 CDH26 PSD3 EREG SLC7A2 ACKR4 FOSL2 CEP290 NR4A3 RND3 IGFL4 RLF SBK3 OCLN DST JMY BDKRB2 FAM217A HACD4 STC2 LMLN TMEM144 CREB3L1 CHD5 TTLL3 GABRG1 BRD10 CATSPERG PLA1A POTEF PPARGC1A POLK CLIP4 PANK3 GJA1 PPM1K CCDC186 COL10A1 FLACC1 RAB27B FBXW10 JAKMIP3 ROCK2 MMP16 UBN2 SORCS2 ZBTB38 AHR RICTOR NAPB ZNF701 BTBD8 SPAG9 CCDC136 ZNF165 SNCA AGO3 RFX6 DUOX2 ADGRG6 NCR3LG1 HAL FAM131C RAB11FIP2 ERO1B ARFGEF3 VPS13C PIKFYVE JMJD7 PIK3C2A ELOVL7 DGKH CFAP69 KLF5 DNAH7 LSMEM1 SC5D RASSF9 F2RL2 ZNF852 ANKDD1A PLCXD3 BACH2 CPEB4 TUSC3 PDP1 IGFBP3 EID3 IRS2 PDE5A LDHB ZDBF2 IMPG1 RB1CC1 SLC12A2 SLC22A15 APC CCDC81 ACSL3 UBL3 COL21A1 SLC25A30 PER3 PALM2AKAP2 ZNF570 FGD4 RNF224 ELOVL4 FUT3 SLC26A5 TRIM52 MEGF11 MINDY2 JRKL SCARF1 HTR1D CDKN2B TBX15 FMNL2 MTX3 SLC25A36 ARID4A KLF6 RETREG1 GEM CHD9 CEP85L SGMS2 PPFIA4 ATM RBAK VPS13A MTMR11 MRC1 PLOD2 SLCO6A1 LRRC66 REP15 CCDC62 RGPD3 CCNL1 ZBTB37 B3GNT7 CPEB3 BCLAF3 ZNF529 NABP1 NKTR PTAR1 ERBB4 RNF19A LPP ZNF23 NR1D2 CSGALNACT2 FAT1 SPDYE2 SPDYE2B ZNF808 OLFM3 MOSPD2 NFAT5 GCC2 SMG1 TSC22D2 CA5B TP53INP1
Column: 41467_2019_8349_MOESM9_ESM.xlsx-Annotation-Unnamed_6
Caption: value < 0.01 and 618 were downregulated using similar criteria (Supplementary Data 6 and **7**)  Supplementary Data 7

Paper: PMC6353872
